Paper: PMC9618568 (part 28 of 47)
Source: Rummagene, which extracts columns of genes from supplementary tables. Genes are given as human symbols even where the study used another organism, and not in the table's order.

Column: 41467_2022_34255_MOESM11_ESM.xlsx-ENDO-Unnamed_0
Caption: Supplementary Data 8
Genes (1619): ALDH4A1, CPQ, CACNA2D3, ADA, NSMCE1, CDH23, IMPA2, ARID5A, ARHGEF10, STRN4, DHCR24, NRN1, SPINT1, HNF4A, TMOD1, MUC1, PDLIM1, ENG, SRGAP2, RAPGEF4, TNFRSF19, DCHS1, ARHGEF10L, GALM, ACTA2, RORC, ADAMTS10, ADGRA3, EMID1, GDPD5, AP1S3, COL14A1, RNF144B, KANK3, CELSR1, GSR, PXN, ADCY9, KRT8, TPCN2, SLC25A23, TOX, FAM114A2, FGF18, TTBK1, ENO4, PARD6B, HECW2, GUCY1A1, ACOT11, ADCY4, SH2D4A, ITGB8, SEMA3C, SLC12A8, SYT8, EPB41, CLDN10, SLC47A2, KCNK5, UNC5B, INO80C, CHCHD6, SGK2, C20orf204, TOX2, CGN, TFCP2L1, BCL6B, NCKAP5, KIF25, AQP1, FA2H, LY86, PLAT, TMTC1, KLF2, MYDGF, CAVIN1, HOXC6, HOOK1, RAB11FIP5, DDR1, MRGPRF, ZBTB2, CFAP161, PGM5, ASAP1, MARCHF3, CRYAB, EMX2, IRS1, FRMD4B, MYL3, MIDN, SEMA3A, CLIC6, ADTRP, SMIM3, TP53I11, LTB4R, NR5A2, SIN3B, ZNF366, FBXL7, LEMD1, TAFA5, EPS8, ADAMTSL2, KCNJ16, SSPN, WBP2, ICAM2, LIPE, RASEF, ARHGAP32, VWF, SLC3A1, COL13A1, BICC1, PALM2AKAP2, ANO2, SNX30, HOXC4, DOK7, TPCN1, URB1, USP43, TTC28, GTF3C1, XRCC3, ADAMTS4, TMPRSS2, SHE, EFR3B, PPP1R9A, DGKZ, CYTIP, NXNL2, TEAD2, ADAM19, STX3, COL4A3, UST, EFEMP1, ABHD12, GPC1, RFX2, PDGFB, DPYSL3, CD2AP, TNK2, SHC2, ROR2, CASR, STXBP1, ADAP1, FMN1, RIPK4, ARL15, MCF2L, PPP2R3A, RAB31, RASSF3, SLC24A3, KLHL25, ADAMTS15, GALNT16, ENDOU, PECR, RNF212, TSPAN18, PPP1R16B, OGDHL, FAM167A, OLFML2A, RHOJ, PUM3, PLEKHH2, TSHZ1, PKIG, ATP2A3, CTSB, UGT1A7, NFAM1, APOBEC3A, PSMB9, GPR39, WDR91, CLDN12, FN1, ANO10, MMP20, GNA15, SYNPO2, CMKLR1, SDC2, PRKCA, PIK3AP1, PPP1R14C, ST7, CLIP4, CSDC2, KLHL5, COXFA4L3, OCLN, BLNK, CLDN5, DOCK8, PARM1, AXL, BMPR1B, EDAR, SCUBE1, SFMBT2, IFITM10, NHSL3, SGPL1, DEAF1, DLG3, STARD8, ZNF609, TIMP3, TMEM87B, PIK3CB, CFTR, TMEM255B, SPNS2, MYBBP1A, TIE1, PIK3C2A, PLCB4, ROBO3, IRX5, THBD, CDH2, ANKS6, LRP5, JAM2, BBOX1, STC2, RCSD1, PRKCQ, PRLR, SLC1A2, C3orf52, FBXO32, JCAD, STOM, NDRG1, CDK17, CFAP54, SEC14L1, ZNF385D, NKAIN4, NOSTRIN, APBB1IP, SH3RF1, LMOD1, FES, COL16A1, NHERF2, KIAA1614, MLKL, RTEL1, GRAMD2B, NUAK2, LDLR, TMEM204, RGL1, PGAP3, FGD5, CTTNBP2, SLC44A1, GALNT15, GPM6A, BMPR1A, HLX, SHROOM3, RUNX1, TEDC1, ATF6B, MVB12A, NECTIN4, GULP1, BOP1, KCP, ARHGAP24, DSE, AMFR, SYTL3, MYLK, JDP2, FABP3, CPXM2, KAZN, SLC22A23, SLC44A3, ACVRL1, PDE10A, EPS8L2, BAHCC1, PDE1A, MEGF6, MBP, FLI1, MED12L, LIPC, SPIRE1, DOCK11, GAS6, BICD2, DLC1, SCTR, PHGDH, COL12A1, CORO7-PAM16, LURAP1L, RUVBL1, HSD11B2, SKI, DNAJB12, COX19, CEP68, RNF43, MAP3K5, MEOX1, ARRDC3, SNX10, DGAT1, EVC, FAM234B, KLF5, TENM4, SORBS1, PDE5A, MTFR1, FLRT2, PINX1, GALNT11, GALNT18, IGF2BP2, ARSG, DELE1, FARP1, PLCG2, DMGDH, RIN3, IFITM2, VPS53, NEBL, HYAL2, MET, SBNO2, TPRG1, INAVA, PAWR, PTH1R, SLC9A8, BCAS4, GAREM1, ACOXL, CRYL1, HOXD10, ARRB1, SEMA3F, TPM3, ENOX1, CALCRL, SNAI1, BNC2, SIM1, APOL3, TAOK2, ATXN7, RPH3AL, DLGAP1, PALMD, CAMKK1, RASSF1, SLC37A3, SCMH1, HSF1, CASQ2, NCK2, HUNK, GRIA1, RBBP8, PPARD, TCEA2, IQCJ-SCHIP1, DYSF, RASSF6, VDR, ATP6V0A4, ST6GALNAC3, SRC, TSPAN14, GPR160, ANKRD18A, EPHA2, RASAL1, SYN3, EML2, PEPD, DGLUCY, RHOBTB3, ANXA2R, RASGEF1B, LRRC74A, THRB, SHTN1, PDGFRL, PTPRB, PIP5K1C, LDLRAD2, PAX2, KANK1, UGT1A8, SELENON, TUFT1, APP, C6orf132, TMEM70, KRABD1, ALPK2, CACNA1D, UNC5CL, ADGRF5, KCNT1, FREM2, AP3M2, TRPS1, MRAS, HAVCR1, ST14, CAB39, STON2, CMIP, CACNA1C, SRCIN1, CDC42BPB, WNT7B, CCDC69, HIC1, ITGA5, SEMA4C, ALDH1L1, AMZ1, GRHL2, DTNA, PPCDC, MRPS6, C11orf91, LYL1, ACVR1, TGFA, USP13, MN1, STARD9, SPARC, ICAM1, OPA3, CUX1, PRDM1, PACS2, TNIP2, WWTR1, TM6SF1, DLL1, BARX2, PPFIBP2, TNIK, FYB2, PECAM1, VASH1, CPNE5, KDR, PARD3, DHRSX, LRBA, ABHD17A, SLC23A2, ERG, SIM2, HK1, GARRE1, ELK3, EPCAM, RAP1GAP, GGT1, DEPTOR, B4GALT5, DIPK1B, PPTC7, TCF7L1, UXS1, PLPP4, EXD3, SRGAP3, GIPC2, TMEM120B, EMX1, MOXD1, GLIS3, RSPH3, ZNF704, ERBB2, CYFIP2, GRK5, ARHGAP31, TRERF1, PPP1R18, PLEKHH1, GPRIN3, KCNMA1, RAB3IP, SDS, NCOR2, GPRC5C, HS3ST1, CTXND1, RALGDS, LTBP2, PPFIBP1, SMURF1, TASP1, KIF13B, CYRIB, MSN, DUSP5, NOTCH4, ZBTB17, APOL1, MLLT1, RPGR, RHOC, ADAMTSL1, GCNT3, RIPOR3, AOC1, TRIM29, IFT140, ELMO1, PDE4D, UGT2B7, TRIM44, PICALM, MDFIC, GALNT14, PLEKHA7, EXPH5, ITPKB, CDCP1, ESRRG, FOXK1, GPR4, TGFBR2, CREB3L2, PLEKHA5, PLPP1, TBL1X, HOXC10, SACK1F, ADORA2A, ASB2, TTC7A, C1QTNF5, IPCEF1, PEX14, CHSY1, C1orf116, RERG, CBFA2T3, ME3, STAT6, SERPINA3, TPM4, EMP1, LZTS1, PKP4, SERINC2, PDXK, LRRN4, ACSS3, JAM3, NLRC5, SULT2B1, ZEB1, ZHX2, MAP7, SEPTIN11, CCDC186, LMO2, AK4, HOXC9, ATP6V1H, CREB5, NDST1, PLEKHG2, POPDC2, DOCK9, CNST, AGPAT2, GNAI1, FAM20C, TEAD4, DLGAP2, DCDC2, KCNC3, BIN3, ANKS1A, LRRC32, EFNA5, GIMAP1-GIMAP5, AAK1, PPP3CA, SLC11A2, GIMAP8, DIP2C, BCL2, DNAJC17, IFI27, RNLS, SH3GL1, C1orf21, ABLIM2, MAML2, SHH, SULF2, USH1C, CAV2, WFDC2, SMUG1, RAMP1, PAPPA, RUNX2, LEPR, DOC2B, ROBO4, SH2B2, SOX6, GASK1B, CLIC4, PRDM16, VEGFC, SLC22A2, ZPLD1, CLEC1A, GIMAP5, CASKIN2, VTCN1, FAH, HSPA12B, SPINT2, DAPK1, SLC28A1, TPD52, MEF2C, NLRP1, CCDC3, PXDN, SLC2A3, CDC45, INMT, FAM89A, AOPEP, LOXL2, ABHD17C, RYK, PLB1, TUBB6, GPD1, GNG12, SH3PXD2A, PODXL, MAP3K13, JADE1, KSR2, RAP1GAP2, SUSD1, ATP1B1, TBC1D24, FBLN2, GFOD1, COL4A4, RHPN2, VAMP5, MARK4, SHISA5, MYO5B, SCHIP1, NOTCH1, ADSS1, PRKCH, MAP3K11, SPAAR, ABCG1, GDA, RARB, ELF4, CHST12, GPR146, EPHA4, CDC42EP2, CPNE2, COBLL1, TFEB, C1GALT1, TLL1, CASZ1, SMAD1, EGLN2, SH3RF3, HOXD3, PAX8, ADAM15, LMTK2, RASGRF2, FAM120B, ITGA9, DOCK4, CLASP1, ZCCHC24, TTYH3, PLXNA2, GLRX, SERPINH1, PLCB1, HS3ST3A1, CDKAL1, TSPAN15, HNF1B, CDH1, COL26A1, PAK1, ALDH1A2, CACNA1H, GPAT3, MGAT5B, RASSF4, CHN1, TMEM51, PAPLN, PATJ, AMOTL2, ITGA8, THBS1, HSPA12A, MGST2, PRKD1, ROR1, DLL4, PAG1, FGFR2, FAM110B, FRMD8, WWC1, THBS2, LPP, GFOD2, PKN3, PPM1F, PLEKHO2, TLN2, GNAI2, SUMF1, LDLRAD4, ZNF710, USP2, THADA, AKNA, TEX264, NCK1, OLFM1, FNIP2, SH2D3C, CEP131, FYN, IRF2, DKKL1, MYH9, CYP1B1, MOB3B, ADCY5, FAM13A, NUCB1, FAM107B, YAP1, MTA1, OXR1, CTIF, LDB2, CTSD, SMTNL2, SMCO4, P3H2, EHD4, COMT, MFNG, SLIT3, IQSEC1, EGFR, KIF12, PTPRJ, CORO7, ATP11C, FBXO34, LRP1, PIP4K2A, PGS1, TBX2, GAN, MAL2, SH3BP5, FAT1, TOM1L1, EYA2, RNF14, CPNE8, LIPH, FSCN1, PTP4A3, DOCK6, FGD4, RGS12, NR1H2, DOCK10, SLC35F5, FLT1, FMNL3, IQCE, ARSJ, ZFYVE28, ETS1, TGM2, DENND3, ZNF83, KCNIP3, MAPKAPK3, MTHFD1L, ILDR2, NID1, DUSP4, GMDS, CD109, DISC1, TMEM37, PTPRN2, CCDC6, HSPG2, ABLIM3, INPP5D, SLC38A11, SOX7, GPSM3, LIMK2, PLEKHG7, AGAP3, PIGX, EMP2, IKBKB, HYAL3, ELAPOR1, KLF16, LATS2, PTPA, MYO6, IFT122, SHC1, PSD4, WLS, ZDHHC7, MCTP1, IL4R, RP1L1, ITGB6, EFNB2, EPAS1, GPR137B, MARCHF2, NHS, SLC67A1, KCTD1, PRPSAP1, BNIP3L, NXN, FHIP1A, SIGIRR, KIF3C, UGT1A6, RASGRP3, CLMN, AMMECR1, ATG9B, SH2B3, FIRRM, PEG10, ZFR2, CLEC14A, STAMBPL1, PLPP3, SNX29, USP36, PALM, MARCHF10, PTK7, SMG6, RMDN2, TNS3, DSG2, AP3S2, LAMA1, DLG5, LDHB, TMEM94, CYTH1, LYVE1, SLC12A9, ADORA1, CMYA5, ARHGEF38, PTPN13, LNPEP, ANXA11, TCF4, ELF3, ZNF618, MEIS2, COBL, TOX3, KIAA1958, ATG7, RAD51B, SLC39A10, CTTNBP2NL, OSBPL5, CRIP2, PPP2CB, LARP1, S1PR1, PRR5, ACTR3C, PANK1, DENND2A, CHST1, RALB, PARP8, B9D1, HGD, TNIP1, KHDRBS3, PAPSS2, WDFY2, SPTBN2, ARHGAP23, ALDH3B1, SGIP1, DGKD, STAC, SHROOM4, PYGB, TRIM2, MAL, SGMS1, CFDP1, HRH1, ERBB3, FHL2, TEX22, SIAH3, BMERB1, FBXO27, PRKAA2, BMP6, RHEX, IL6R, SLC14A2, CPM, KIF16B, GLIS1, RAB11FIP3, SPC25, EPHB2, DAP, CYB5A, NEDD4, LAMA4, TNFAIP8, VASN, CATIP, RAB11FIP4, FAM20A, UGT1A9, SDCBP2, F2RL3, LPAR1, SLCO2A1, ATP8B4, FIGN, MTUS1, PIEZO2, SH3PXD2B, RAB11FIP1, EPS15L1, PFKFB2, PTPN3, FURIN, HLF, NR1H4, PDE7A, SPECC1L, EXT1, ABCG2, FKBP1A, PIK3C2B, SLC24A4, EFCC1, ASTN2, SEMA4D, P2RY8, CLDN16, CD200, WDR72, HTRA1, STK10, NSMCE2, CHDH, ARHGAP42, KIAA1671, TDRD10, SAP30BP, PDGFC, ATP8B1, ADAMTS2, ATP2B4, SEMA6B, VCAN, NFATC2, MBOAT1, TECPR1, LMCD1, GPC3, TIPE1, CDC14A, IGSF3, PEAR1, CC2D2A, ECE1, ST20-MTHFS, MAP3K9, SRL, TPO, KRT86, ADAMTS7, GSTO2, BCAS3, ATP10A, PLA2G4F, FBXO17, VAC14, AQP3, CUEDC1, ARHGEF17, MPPED2, ZNF438, ITGA3, LRRC8D, RAPGEF1, NINL, KIF26A, DAAM2, FAM78A, NEDD4L, GPM6B, GRB7, NOS1AP, NOTCH2, NCEH1, MTR, GTF2F2, NPDC1, BCR, MIER2, SMAD9, FNDC3B, ZNF831, PALLD, INSR, TAMALIN, PSD3, ZNF521, TACR1, MTERF4, MAP3K3, UTRN, CPA5, SLC2A1, FBXO16, ELOVL5, ATP6V0D1, SGMS2, KCNK1, PADI1, CGNL1, EHBP1L1, SMIM5, C3, ADGRL4, MCAM, SMARCD3, BCL9L, FLT4, UGT8, ETS2, GPA33, OSBPL3, ABTB2, MYH14, NECTIN2, TNFRSF21, RBMS2, KLHDC7A, STK38L, PROM1, SLC16A13, SNTB2, PRKAR1B, RNF122, RAPGEF5, CD276, SEMA5B, ZC3HAV1, GSN, EHF, TMCO4, NEO1, FGF9, SOX18, BOC, LRRC8A, RASGRP1, ENSA, ARHGAP26, RPS9, DENND5A, MMRN2, SIRAL2, RREB1, TMEM231, EVA1A, HIPK2, TGFB2, LAMA5, CACNG8, CDR2, BACH1, SNX27, SASH1, ANXA2, OSBPL10, MITF, CASTOR1, CFAP221, GALNT9, MYRIP, ANXA3, RECQL5, JMJD1C, SCN4A, RNF144A, KRT7, CYYR1, SYNE2, CBR4, SLC16A12, PLCG1, MALL, SERPINA1, PIK3R3, SMOC2, C4orf50, CCNK, POU2F3, TOR4A, EFHD1, AFAP1L1, SH3YL1, CLEC16A, FBN1, RAMP3, KLF10, HHEX, ZNF423, BTBD7, SLIT2, KLHL13, PREX1, FRAS1, TNXB, CD59, SPAG17, PLEKHG6, TNC, CHL1, ARHGAP29, PDZRN3, GYPC, ZNRF3, LMTK1, CSRNP3, KCNJ15, RASGRF1, CRTC1, MYO7B, NCS1, PDE2A, PKD2, SNED1, TPM1, ABCA4, RETREG1, IGFBP5, CEACAM21, FRK, RBPMS, ATP11A, COL4A1, RAB3C, RGCC, LIMS2, BAALC, ALDH2, CLDN4, KIRREL3, PKHD1, PGCKA1, NCOA2, ITPK1, HOXA10, MYOF, FOXO1, TNRC6A, RBM18, TGFB1, PLEKHA6, TAL1, CDA, ARAP3, MMP24, ESAM, PML, KLHL29, PPP1R12B, TEC, ELFN2, ARHGEF37, NTHL1, ARPIN-AP3S2, CRTAC1, CLDN7, ACER2, LAD1, PLXND1, IRAG1, ANXA4, VGLL4, GPC6, NACC2, WWC2, EPHB4, GPC4, LITAF, KLC1, GRB14, FAIM2, PLEKHG3, PCDH12, CDK18, LTBR, PDZD8, FXYD2, AKAP1, PELI2, KLF7, SETBP1, CRIP1, SH2D3A, TBC1D14, ID4, SSH1, SEMA5A, SYNJ2, CHLSN, PFKP, MICAL3, KAT8, BHLHE40, GNAQ, POU2F2, GATA2, UGT1A10, PDZK1IP1, ITPR2, EPB41L4B, ARHGAP10, THSD7A, GRAMD1A, ZBTB46, GLI2, MRRF, PTPRF, FBLN1, EPB41L1, SLC16A10, PXDC1, CD24, MORC4, OGDH, PALD1, GIT1, CHI3L2, PPARGC1A, RBM47, ARID3A, RMI2, PRKCE, TCF20, LRRC1, CDH5, ATG16L2, TMEM72, RPS6KA2, PTPRE, NPHP1, NOS3, ARHGAP25, ARHGEF2, MACROD1, DZIP1, CIMIP6, UCK2, NOL10, LRRK2, PRTFDC1, ACSL1, RBFOX2, ARHGEF28, ARHGAP8, PDCL, SLC39A14, ABR, FGR, PLEKHA2, PRKD2, MAML3, LIMCH1, SGPP2, TUB, BDKRB2, SNRK, SORL1, ZNF511-PRAP1, NFE2L2, RASIP1, TNFRSF10D, FAM53B, SLC6A13, LCK, FOXP4, WARS1, GNA14, CYFIP1, CRACDL, MINDY4, NTRK2, LGR4, PCDH17, SYNPO, TRABD2B, ST3GAL1, ITPKC, STEAP1B, PRR36, PTH2R, KCNN3, CD74, LMO7, ADARB1, PLVAP, GNAO1, HMBOX1, ADAMTS16, TUSC2, KIF17, DUS2, LOXL4, FHOD3, CCDC183, MTURN, DST, PLCH1, AFG2A, KCNK3, SPON2, JAG2, RXRA, DENND2B, FEZ2, ZNF160, NALF1, SOCS3, VWA1, GDF15, MB21D2, SDC1, IFI16, PLA1A, ACO2, CDH6, CDRT4, BCL11B, SLC30A10, SPIN1, AKT3, STAB1, LRRC8C, NOL4L, PLA2G6, TMC7, LUZP1, TFDP2, DNAH17, SLC9A4, SPARCL1, SLC43A3, CASP10, CDH3, KCNJ12, TBC1D4, OVOL1, ITSN1, EMCN, NPAS3, POR, GAK, CELSR2, DEPP1, SH2D4B, PREX2, VAT1, ARNT2, PLCXD2, BMPR2, NAV1, WBP1L, GALNT7, ZDHHC2, PBX4, MYO10, CD34, ABI3, GIMAP6, MFHAS1, MSI2, SCIN, INKA2, DIPK2B, SLC6A12, PTGER3, RALGAPA2, CDK14, PARVB, NINJ2, ECSCR, C5AR1, MAB21L3, LIPG, PAPPA2, KIF21A, COL18A1, FLVCR2, PEAK1, MFRP, CPAMD8, GRB10, BCL7A, PRICKLE2, SPSB1, ARHGEF15, MAPK10, CA12, PHLDB2, SEMA6D, TEAD3, AKAP12, ROBO1, NDUFS2, TNFRSF1B, PTPRM, COL17A1, STK39, DPYSL2, ABCC3, SYTL2, C16orf96, EML1, TTC39A, SLC35G2, FAT4, TBCD, ITPRIP, RBFOX3, ZEB2, DCLK2, PLS1, RASSF2, CCDC88C, ARHGEF3, MYRF, TVP23C-CDRT4, HEG1, ERBB4, EXOC3L2, MEAK7, TM4SF1, PLEC, TEK, ANK3, CD99, MACC1, HOXA9, SHANK3, TBX1, PTPRR, CXADR, FAR2, POLR2L, EGFL7, THSD1, GM2A, HIP1, SPIDR, NR4A1, EBF1, AKR1E2, HYAL1, SLC7A8, PPL, KAT6A, EVA1C, TENT4B, BCL9, CMBL, ENTPD6, PITPNC1, LIG1, PLEKHG4B, TPST1, APOLD1, SEMA3D, RDH10, SLC44A2, CROCC2, SALL1, CD44, EZR, NOVA2, TBC1D7, RNF166, SMIM12, TFAP2A, COL27A1, PHF12, TMEM184B, LAMA3, FAM110C, LLGL2, ENTPD1, TSHZ3, NEURL1B, SLCO4A1, TGFBR3, IKZF2, PRKAG2, SLC47A1, SEMA4B, GSG1, INHBA, NDFIP2, SNCG, HLA-DPA1, KIFC3, CRYM, CD93, ASXL1, PLEKHG1, ADGRV1, KLHL2, GTF2IRD1, OPN3, ST8SIA4, ACOX2, VEGFA, CRISPLD2, SDC4, TNR, NNMT, SWAP70, GAS2L1, ZDHHC1, NT5DC3, ACADL, SPATS2L, PAQR5, XXYLT1, VMP1, NFATC1, ZC3H18

Column: 41467_2022_34255_MOESM11_ESM.xlsx-FIB-Unnamed_0
Caption: Supplementary Data 8
Genes (1774): NOL4L, MIOS, NFIC, SETBP1, ACTN4, RAB40C, RBMS1, ERBB4, ARHGEF28, PHC2, GALNT9, SLC24A3, PARG, CXXC5, TOX, SULT2B1, CTSB, S100A10, DOCK9, RNF43, S100A2, ITGA3, MSI2, TUBB6, SBNO2, CSMD2, HKDC1, DKK3, PGCKA1, TMEM163, RUNX1T1, CGN, PLA2G4A, INSR, CA12, NFIA, FAM180A, MYO5B, PAQR5, C1orf87, SAMD11, KCP, MEGF6, CRACDL, TFAP2A, POPDC2, PIP5K1C, ZBTB46, FGFR2, ADGRF5, CYRIB, ABCG1, DHRS3, RALGPS1, ELL, TMEM127, PFKP, APOBEC3A, WDR72, HOXB7, GFRA1, IL1R1, SCTR, ISLR2, ESR1, PLEKHA1, MYO6, CREB3L1, PDZRN3, ZBTB16, MOB3B, ZDHHC2, TSPAN1, ADAM19, ZFAND1, RUNX1, NCAM1, STARD13, TBXAS1, PALLD, DPH1, DOK7, KSR1, CTSD, DAP, HSPG2, TESC, GSAP, SPINT2, STON1, MOXD1, TNFSF10, ABCC4, JCAD, DACT3, FBLN5, LRRC49, JUP, ANXA4, KRT86, RASEF, DMGDH, CHST3, CAPG, ADARB1, SEMA6A, SNX33, CDH13, ENOX1, ATG7, SHROOM4, THEMIS2, RPRD1B, NHERF1, EPB41L3, MGAT4A, SOX9, RHOJ, IMPA2, PDE5A, ABTB3, ABCC3, PISD, UNC5CL, UNC5C, SH3RF3, CLIP1, CHRDL2, TMCO4, CLIC4, FBXO34, CELSR2, PADI1, ROR2, MYOF, LRRK2, ITPKB, MAP7, ADCY3, A2M, USP25, STK39, KLHL13, TMEM213, RAPGEF1, CD74, LIPA, GPRIN3, NOS1AP, MACF1, EMILIN1, SH2D3A, RIN2, EVC, DENND2B, CCDC102B, COL5A1, SSBP3, OXR1, PRELP, MOB1B, ELK3, TNNI3K, PDE3A, TANC2, WNT9A, PPP1R16B, DAAM1, TRHDE, RECQL5, SH3BP2, MTR, TNFRSF19, BUB1B-PAK6, TMEM94, DPYSL2, EDAR, AP2A2, GRB14, EHF, FHOD1, CTNND1, CPM, KCNB1, LIMCH1, PLTP, FAT3, AP3S2, SMIM5, STRBP, PCCA, HGF, KCTD10, FYN, PKP4, SLC9A5, PKHD1, LYVE1, NOTCH2, TBC1D22A, LRBA, VCAN, MCF2L2, NTN1, PSD4, EPCAM, NEDD4L, DHCR24, HOXC6, GALNT6, RASSF3, SDC1, GLDN, AOC1, SARDH, ITGA8, RAB11FIP3, TRPC4, SLC45A1, EIF4E3, FGD6, PGAP3, ATP6V0D1, DCP1B, LAMA3, ADAMTS12, CSGALNACT1, HPSE2, UBR1, GNG12, ERBB2, RXFP1, CPQ, GABRP, CLMP, MYO18B, CDKAL1, CCDC170, WWC1, FILIP1L, CHST15, FAM13C, PATZ1, RUNX2, P4HA2, ARCN1, CTSH, BRD10, SMOC2, COL5A3, ERCC1, ERICH1, MYADM, NCEH1, KRABD1, COL16A1, ADAMTS4, PPP2R3A, RMDN1, FAN1, CACNA1D, ADAMTS10, FAM110B, KCTD1, KRT80, KANK2, SLC60A1, SPARCL1, PRKAB1, SRL, NHERF2, PRRX1, TLN1, GSR, ZNF710, PRKG1, MYH14, ZNF536, SELENOM, FHL2, CYRIA, SUSD4, NR1H4, FBLIM1, CACNA1C, NT5DC3, NPNT, EBNA1BP2, SCIN, TCF4, CLSTN1, ACSM3, ST3GAL4, OGDHL, DYNC1I1, PSAP, FADS1, CNOT6L, NCALD, PRKAR1B, ARVCF, F2RL1, CD44, EHD2, FAM171A1, TMEM45B, TNS2, CDC42EP3, MALT1, ZNRF2, CTIF, NOC2L, CDCP1, SLC26A1, SEC24D, GRAMD2A, FGF7, DSP, PLCE1, ZNF366, METTL16, ANGPTL2, PPP1R12B, SPTLC2, RALB, RIPK4, SPECC1, SLC1A2, LMCD1, CMBL, PDGFC, OST4, ADAMTS5, SLC37A1, ZNF618, IPPK, ADAMTS2, ATP2B4, NAV1, PLA2R1, CAPZA2, ITPK1, MAN1C1, HIC1, CMYA5, MYOM3, ARMC2, ARHGAP1, DNM2, FRK, SSBP4, UGT1A9, SYT7, CAPZB, EIPR1, SLC25A30, MEIS2, CSDC2, VPS37B, GDNF, SAMD4B, SMOX, ACTL8, GRAMD1C, FOXL1, RASSF1, OXNAD1, MICAL3, RPL27A, QTMAN, ITFG2, CRLF1, RTN4R, TRPM3, ST8SIA1, COL6A1, B9D1, MBNL2, TMCC3, NHSL3, EEF1E1, PDZD2, RARB, XXYLT1, OVOL2, KIAA1958, TEC, CMSS1, TRERF1, SLC1A7, SLC7A1, MAFK, XYLT1, KCTD14, HPCAL1, SSC5D, GLRX, ST14, SYNJ2, CBLB, PHLDB1, INPP4B, EGLN1, ACOXL, KCNJ5, TTYH3, LMOD1, TK1, LRRC1, PLD1, COXFA4L3, PECR, CRACD, KANSL1L, LRRC32, ATP6V1E2, ZP3, ERBB3, PTP4A1, BRD4, AAK1, FRMD4B, RSPH3, STOX2, HOXD3, ABCB1, AP1S3, TSHZ3, FOXK2, UNC13A, CHN2, NECTIN4, NKD1, DAGLA, RASGEF1A, NUMBL, ENTPD6, SCARF2, FA2H, ABCC9, SYNE3, KCNIP3, C2CD2, YAP1, TMEM247, RETREG1, SPNS3, AMFR, RBBP8, FPGT-TNNI3K, PDE2A, CENPP, ESYT2, LGR4, FREM2, HIP1R, KCNJ15, EXPH5, PRPSAP1, TFEB, MRC2, MAB21L3, NGF, BIVM, VTCN1, MAST4, TNFRSF10C, TNRC6C, PTPRK, PPFIA3, CORO1C, LTBP1, PTPA, TFAP2B, KIF1A, CREB3L2, FAM110C, RASA3, DAAM2, RFLNA, GPR39, GYS1, COX19, MYRF, NEBL, CD58, C1GALT1, MAP3K13, MYO18A, BCL2L1, ZCCHC24, EHD3, LHFPL6, SUSD1, BAIAP3, PGS1, GLIPR2, WWP1, ANO6, IFFO1, CELSR1, PLEKHM2, PID1, LDLRAP1, BCAR3, RFX2, SDK2, SPATA12, SALL1, LLGL2, ALDH2, TNFRSF8, ADRA1A, SPRY4, SEPTIN4, FHDC1, PCDH1, LYRM4, ACVR2B, GXYLT2, ATF7IP, DAPK1, SGIP1, SLC35F2, VPS41, TPM4, DTNBP1, TFDP2, PDE7A, TWIST2, SLC43A2, LZTS1, CCDC33, PARVA, DDR2, IRAG1, TUBA4A, PML, ZNF292, OGDH, ARL4A, SPPL3, TLE6, P2RY8, B4GALNT3, SERPINA1, CPED1, ABLIM2, MALRD1, ACOX2, GNA13, LRRC8D, SLC2A14, ALDH1L1, UGT1A10, KCNJ16, NUMB, TMEM37, NEDD9, MUSK, SH2D4A, CHSY3, UNC5B, PRKCZ, DCDC2, PKNOX2, LRP1, CSPG4, EDNRA, SYTL3, ELF3, LDB2, ARHGEF10, SCAMP2, WFDC1, LIPC, NTF3, DZIP1, MYH9, HOXB3, CEP112, PRKX, SCRN1, RAB11FIP4, MXRA7, RHOQ, KCNT2, PPP1R9A, PYGB, TMC1, UBTD1, MLLT3, GLYATL1, UGT8, PRCD, ARHGAP42, KAT8, PLEKHG3, COL14A1, ILDR1, SNX19, NEURL3, CNOT11, PKIG, SKAP1, SLC6A13, NCKAP5L, B3GALT5, ZNF816-ZNF321P, OSMR, TNS1, ANO1, PALM2AKAP2, MACC1, OLFML3, TTC7B, LAMA4, SOBP, PARD6B, SLC2A1, AKAP13, DIP2B, PAPLN, LNPEP, GRK3, CYTH3, SLC3A1, RASAL1, PARD3B, C8orf34, PRXL2A, HDAC5, GPR160, PPTC7, GALNT16, RARRES1, SLC2A3, ANK3, ATG13, PLEC, REC8, GPAT3, PRKCQ, SCD5, STX18, NIBAN2, BCL2L13, MAL2, SIRPA, DEAF1, ZBTB17, SPINK4, TUBB3, DMD, SSPN, IGFBP4, DCHS1, MLXIP, ABCA9, OSBPL3, HTRA1, GASK1A, IVNS1ABP, PPP1R14A, GFPT2, ARPIN-AP3S2, ARHGAP24, COL6A2, NFATC2, AZIN2, LIPG, FILIP1, ADGRD1, PLEKHG2, KIAA1671, SGMS1, CDC14B, SHISAL1, EHD4, GPR176, BCL11A, PDLIM1, MTMR7, HGD, NDUFC2-KCTD14, CDC42SE2, RASSF6, NTRK3, RNF144B, ECM2, C4orf51, GYG1, KIFC3, TAGLN, CXADR, MVK, SLX4IP, DPP4, PRKCD, SMG6, ADAMTSL3, DCLK2, BCL9, TMEM51, TRPS1, HPN, ACTN1, PDZK1IP1, MICALL2, FBXL7, EPB41L2, NR4A1, ARHGAP40, EGFLAM, CLIC5, PLEKHO1, CNN1, HNF1B, TNFRSF21, OCLN, IL4R, RERG, CROCC2, STK10, MPP4, RHBDF2, COL18A1, FAM167A, PBX1, MAGI1, CPEB4, WFDC2, SLC25A23, PLEKHF2, IL40, SSH1, EPB41L4A, RASGRF1, THBS2, B3GNT5, GPA33, SHB, F11R, FXYD1, COL6A3, TMEM72, FAM193B, RANBP3, ST20-MTHFS, DAZAP2, MAMLD1, ZNF106, LMTK2, AFAP1, MTCL1, WDR91, FMNL3, ACVRL1, HDDC2, PARP4, RAB23, VPS13B, SLC4A4, FXYD2, IGFBP6, ZHX2, MN1, GAS6, SORBS1, LDLRAD3, SLC35D4, DBN1, TPD52L1, FAH, ACTA2, NFIX, FGF1, TNC, GCNT2, GLCE, SH3BP5, TMEM204, SLC7A7, RCAN2, SEPTIN9, CLEC3B, PLEKHH1, PUM1, RNF144A, RAB11FIP1, COXFA4L2, PLEKHA2, CNGB1, APOO, TBC1D2B, GALNT7, RYR2, KLHDC7A, SLC38A1, MTSS2, ATP6V0A1, SAMHD1, VAC14, MYO9B, ITGB8, CLCN3, RBMS3, AEBP1, TPD52, ESRRG, C3orf52, DOCK6, GGT5, HUNK, ALOX5, RHEX, DLG4, RCC1L, LRP5, CAMK2A, C11orf96, ANGPT2, RAP1GAP, RSPH14, SLC22A5, STRN4, CACNA1S, CDH11, TACC1, NIN, HS3ST1, BHLHE40, DCLK1, EPS8, CNTFR, MRGPRF, ABLIM1, NAV2, STRN, ADAMTSL4, SPATA13, ATP8B4, EFHD1, SACK1F, CMIP, CCBE1, FAT1, OSBPL5, SMIM35, COBLL1, SCNN1A, CYGB, PANK1, UGCG, MYO1B, ATXN1, RBM47, NAV3, COL21A1, ALKBH3, FSTL1, PIK3CB, EBF1, SPON1, IFFO2, LNX2, CIT, COL4A1, ABHD17C, NHSL2, DNAJB5, ZNF423, VWA3B, TJP3, CTTNBP2, EYA2, SIM2, NDUFAF6, PDLIM7, NFATC1, MEIS1, GIGYF2, NINL, CRISPLD2, SPTBN2, FBXL13, TAPT1, DEPTOR, NET1, HS6ST1, BCL7A, TSPAN15, PCDHGC5, SFRP4, VDR, ITGB3, NID1, FGF9, SLC8A1, SLC27A2, POU3F3, EXT1, BACE2, RAPGEF5, SAE1, NEURL1B, MBD5, SERINC2, SERPINF1, SH3PXD2A, RNPEPL1, COLEC12, RUSC2, EPHA4, SLC47A2, HSPB6, NUDC, STON2, TSC22D1, PLPP3, TMEM120A, MTURN, SNX30, KRT18, NCOR2, SVEP1, C1R, PLEKHA4, SLC12A4, BTBD7, MED16, EMX1, CDS1, MORN1, AKAP12, VWA8, KIAA1549, FRMD4A, LOXL2, RASGRP1, CCN1, DACH1, STARD9, SLC1A1, PLA2G4F, CHKA, NR3C2, PLCXD3, RTEL1, PTPRM, NELFA, CCDC12, KIRREL1, ABL1, PRKCE, IDUA, STAMBPL1, MLLT1, ST6GAL1, CHDH, TG, PCSK7, CLDN10, BMPR2, MARCHF10, BRI3, EXD3, AKNAD1, MSRB3, MYH10, SEMA4D, VMP1, PIK3AP1, AGFG1, CSF1, MYL9, GRK5, MPRIP, PTER, ARID5B, PRR5-ARHGAP8, APP, CCDC148, TMTC1, INHBA, SNX29, NALCN, C1orf198, CMTM7, PTH2R, PUS10, ERLN, DNAAF9, SPSB4, LSAMP, DPYSL3, PIK3C2B, TUBGCP2, SHTN1, TNIK, CLDN7, CROCC, NR6A1, BCL2, CD2AP, NDE1, CARD10, RPS6KA2, CORO2B, KLHL14, MFAP4, CDH17, PTPN14, ZSWIM4, EMX2, CUBN, SPON2, PRLR, CPPED1, CYFIP2, BARX2, IFT140, PEX14, FNBP1L, TENM3, BOC, CRYM, RBFOX2, EPS15L1, GPR135, WLS, CD82, TSHZ2, CTXND1, ABTB2, HIPK2, STK35, PLXND1, UST, UGT1A8, PPARGC1A, ZEB2, KLF2, RNF216, CCDC146, SMAD2, SLA, RRAGD, RASGRP2, C1QTNF7, PWWP2B, ACVR1, RSPH1, BAIAP2, HMGA2, NEGR1, LAMC3, NUAK1, TFCP2L1, INAVA, HEYL, TRAM2, STK3, RND3, S100A11, SGPP2, AQP7, BAG2, KLHL29, MAP3K5, PDK4, TK2, ANGPT1, STK24, PHACTR1, FHOD3, GALNT11, DNMT1, GHR, COL3A1, SLCO4C1, PPFIBP2, ADGRL2, PCDHGC4, CLMN, RORC, FAM168B, MICAL2, JAM3, ATRNL1, NR4A3, SMTNL2, IRAK2, SLC9A2, SKI, PTPN3, FRMD6, MED27, TPM2, ZNF250, KRT7, GPR162, PPP1R14C, C7, SWAP70, POLA2, ZNF827, AP2S1, ARHGEF17, LTBP2, FLNA, TGFBR3, ARHGAP27, IPCEF1, ACKR2, SERPINE1, SLC22A2, WNT11, ATP10D, DCN, PDGFRL, BMP8A, ARHGAP8, PTGIS, MAL, FRYL, SLC9A4, CNTN1, PAK6, ENG, MAP3K8, TOM1, ARHGEF3, TIPE3, LBH, CNDP2, ANKRD2, EIF2B3, NID2, TBC1D24, KCNK5, RHPN2, CHLSN, ENO4, SLX9, KIAA2012, SPECC1L, COBL, FADS2, FXYD6-FXYD2, PEAR1, PKNOX1, STPG4, UXS1, ZFPM2, EIF4E2, THBS1, LDLRAD4, TAB2, TNS4, KALRN, TANC1, ACSL1, ATP1A1, SLC6A6, CAMK2B, MGST3, EMID1, PAMR1, CHL1, VIPR2, UPP2, SLC48A1, PAK4, LAD1, DNAJC11, KCTD19, SYN3, RASSF5, PLSCR4, SLIT3, INMT, COL15A1, PKDCC, MXRA8, MMP24, SLC15A4, OVOL1, PHF20, SH2D2A, PDE4B, FAAP20, SH3RF1, ADGRG6, AXIN2, C6, HAS2, LEMD1, SULF1, ZNF462, SULT1C2, CLDN16, CBR4, TMOD1, ITGA1, MARVELD2, ASAP1, SRGAP3, LRATD2, MAN1A1, HMCN2, ACADL, ANO2, LRRK1, TTC39A, TCF21, RAMP1, FBN1, HOXD11, THADA, SHROOM3, ALDH3B1, TRPM1, TMPRSS2, SSH2, GUCY1A2, ALDH1A2, NRP2, C12orf60, ITGBL1, CRYGN, TTC28, DUSP8, SH3TC1, DNAJC17, SH3RF2, HOXC4, TSPAN14, METTL9, CDH16, GDA, TRABD2B, SIDT2, CRTAC1, GEM, LEPROT, TACC2, EEIG2, GLI3, ANPEP, SLC35F1, GLDC, SLC7A2, EVA1A, C16orf95, SYNPO2, POLD3, RAPGEF4, PYGM, IL16, SMIM3, KLHL26, FLI1, EPB41L4B, TBX3, SLC25A37, CAMK1D, ZNRF3, EFNB2, GPRC5C, NBEAL2, DPH6, IFITM10, CADM1, TIAM2, HSD11B2, KCNJ1, ELAVL1, NFATC4, TSPAN12, GTF2IRD1, ZFAND6, PTPRJ, CHURC1-FNTB, POU2F1, CDK15, LCP2, SYNE1, SEMA3F, CEMIP2, BASP1, ELP3, PDE4C, LGR6, KIF12, KRT8, AMZ1, DLC1, TIMP3, ITGA11, SCFD2, UBE2H, UGT1A6, TREH, CRADD, FOXO3, PDLIM2, MATN2, NPAS2, METRNL, AIF1L, EFNA5, RAPGEF3, PPL, ADGRL1, TUFT1, AGO2, CELF4, EPAS1, BCAS3, ESPN, USP43, ERG, ADCY5, COL8A1, FBLN1, GAS7, SPOP, TMC8, PLXNB2, STX3, FRAS1, NCMAP, CLN8, PLPP1, FLRT2, EPB41L1, PTK7, KIF16B, SMTN, PDLIM3, AFF3, TBC1D7, NDUFS2, DENND3, LHFPL2, KIF6, RAB3IP, CLDN4, CNKSR3, ST3GAL6, ITGA6, GDPD5, SHC3, LAMA5, ICA1, PLAT, TRPV4, DCHS2, PAPPA, MTMR12, CLCN5, ITGB6, PLEKHG1, BMF, PREX2, CGNL1, ABHD12, C1orf21, ALPK2, SPSB1, COL27A1, WDFY3, SLC14A2, CYP1B1, POLR2M, CD9, TMCC1, GRIN2A, RBKS, LMNA, NRXN2, GRAMD4, ENOSF1, CCR7, SHANK2, FCHSD2, SLC7A8, EFCC1, PRKN, ADAMTSL1, SHISA9, PDLIM4, TRIM62, CCND2, TMEM131L, SIAH3, TOX3, SLC22A23, CRIM1, SPNS2, ADAM12, RRBP1, SORCS2, MAP1B, CHI3L2, GGA2, SMAGP, C5AR1, ELN, PAX8, COL1A2, MAP1A, MAP4, PTPRF, MMP15, EYS, NCOA2, CCDC80, AHNAK2, ARHGEF7, CYREN, CA2, LTBP4, ITGA9, SESTD1, PDZD8, FNBP1, CYP19A1, EBF3, TMEM200B, ENAH, BAHCC1, GNA12, SLCO2A1, SPARC, ADAMTSL2, CAMTA1, RAP1GAP2, ATP6V0A4, GARNL3, KCNE4, NTM, BCL6, TPST2, ARHGAP10, GPC6, ANKRD33B, CDH6, NBEAL1, PITPNB, MYH11, FYB2, ANKRD18A, PDGFRB, MTMR10, SLC38A11, FZD5, PHACTR4, GLIS1, MEF2D, WWC2, GLI2, SMURF1, ACOT11, CSRP1, MTHFD1L, SLC9A3, RPS6KA1, GPR132, KIAA1755, TGFA, TRAF3IP2, ASIC2, LGI4, ATOH8, SCUBE1, AFMID, ANTXR2, DMTN, PROM1, SLC16A10, BPI, PTK2B, GGT1, PLS1, SEMA4B, FDFT1, SOX6, SGCD, GALNT14, ADGRA2, ALPK3, KDM4B, PLXDC1, KCNC4, GPR161, POLD2, GMDS, ARRB1, GIPR, TNXB, GRB7, SMYD4, COL1A1, TLE2, HTRA3, CAB39, PRDM10, PXDN, HEG1, SNX10, CASR, C1RL, NNMT, BBOX1, CYB5A, BLNK, COL4A2, FRY, SLC45A4, PECAM1, ANKDD1A, VGLL3, FOXQ1, SMIM20, SFMBT2, SNCAIP, FN1, SYNE2, FHL3, COL12A1, ST3GAL3, SUGCT, ZBTB38, PSMD1, ABO, EPS8L2, MBNL1, CD24, NCOA7, RFTN1, THSD4, TRPM5, CX3CL1, MYOM1, FAM131C, ADAMTS16, LOXL1, SPIRE1, PLEKHA7, RASSF7, B4GALT5, SGMS2, SZRD1, MCF2L, RAB11FIP5, SLC5A10, TBC1D10A, UGT1A7, PTPRS, DSG2, FARP1, CALD1, BMPER, PUDP, LRRC7, LPAR1, TOM1L1, DENND2D, MRTFA, CHD7, PRPF40B, LMNTD2, FAM117B, CLDN11, PLBD1, CCN4, SLC6A12, BIN1, MYO1H, PRRX2, ARHGAP15, ST6GALNAC2, MLLT10, SLC67A1, DEFB1, IQANK1, GATA6, ZC3H12C, HAUS7, PRKAG2, DOCK8, TENT5A, AFAP1L2, ABCC1, RDX, HOOK1, UVRAG, TNFRSF10B, GRIK4, ADGRG1, MMP24OS, RAB31, IP6K2, CLIP2, ZPLD1, PARD3, BAIAP2L1, IL17B, ATG5, SPRYD3, GCNT3, ENO1, ECE1, ADAP1, RADIL, SIM1, SLC16A5, TGFBI, ZNF365, SEMA3C, FAM227B, CASZ1, POR, MAP3K1, BIK, CCDC3, EPN1, PLCH1, SH3TC2, RHOBTB3, IGFBP5, SIPA1L3, SAMD4A, ADRA1D, PLCG2, SMYD2, CAMK2D, TANGO6, IGFBP7, AFDN, SFXN5, NTRK1, ATF6B, CERS6, WBP1L, FERMT3, GNA14, GPR137B, RORA, LSR, S1PR2, EZR, OARD1, GALNT17, IQCN, S1PR3, IQCK, TEAD2, CAVIN1, ADGRE5, NFASC, PFKFB2, ARHGAP23, SLC2A9, PAX2, ATP10A, LPP, IQSEC3, MRPL33, SPINT1, SIK3, NFIB, MPPED2, FOXN3, PGR, LDB3, PRSS23, IFT43, AXL, ANTXR1, MYLK, PDGFRA, IFT81, CDH1, TBL1X, MECOM, MTAP, NOTCH3, FKBP5, GDF15, CDHR2, METTL24, POLR1D, NKAIN4, FGD4, MET, ARHGEF10L, NACC2, PRDM6, ARHGAP17, HMCN1, SH3BP4, DLGAP1, BICDL1, SEL1L3, IFITM2, CLU, ATG16L2, SHH, IGSF3, C1orf116, TBC1D14, TRIM2, ADGRL3, TRIM66, PPP2R5A, WNT7B, RDH10, MAPKAPK3, ZNF33B, VAV3, ATP1B1, ITGA7, APBB1IP, SLC37A3, CTNNBL1, PPARA, ARHGEF38, BATF3, MAP3K9, EYA3, BCAS4, TBC1D9, ELOVL7, MMP20, RAB20, UGT2B7, PTGIR, HAVCR1, IL34, SORBS3, LAMA2, LRRN4, FNDC1, SH3PXD2B, NXN, LIPH, TEAD3, SCARA5, VPS13D, SRPX2, PLLP, SLC11A2, STUM, VWF, CYP7B1, AEBP2, ACTR3C, DDAH1, STON1-GTF2A1L, SVIL, KIF13A, RREB1, COL5A2, DERA, CIITA, BCR, C6orf132, THBS3, TBC1D8, PDLIM5, MYO5C
